Gene lists read by software from the paper's tables and supplementary files (Rummagene). Names were converted to human gene symbols, whatever the organism studied; row order is not kept.

Genes (12): UCP1, UCP3, FAS, CARTPT, CD36, KLB, NPY, CCK, UCP2, MC4R, POMC, AGRP
Column: 41598_2021_91274_MOESM1_ESM.docx-1-Proteine
Caption: into six groups (n = 6/group, using G Power calculation, with α = 0.05; **1**)  Supplementary Tables

Genes (14): CD36, UCP3, CARTPT, POMC, CCK, MC4R, FAS, UCP2, NPY, MTTP, UCP1, FGF21, AGRP, KLB
Column: 41598_2021_91274_MOESM1_ESM.docx-2-Unnamed_1
Caption: into six groups (n = 6/group, using G Power calculation, with α = 0.05; **1**)  Supplementary Tables

Paper: PMC8203610
